Paper: PMC10645381
Gene lists read by software from the paper's tables and supplementary files (Rummagene). Names were converted to human gene symbols, whatever the organism studied; row order is not kept.

Column: jci-133-165616-s027.xlsx-Supp_Figure_6-Unnamed_1
Caption: Supporting data values
Genes (6): IL18, IL6, IL15, IL27, TNF, IL4
